Paper: PMC6325126
Gene lists read by software from the paper's tables and supplementary files (Rummagene). Names were converted to human gene symbols, whatever the organism studied; row order is not kept.

Column: 41467_2018_7988_MOESM4_ESM.xlsx-Supplementary_Figure_4-Unnamed_1; 41467_2018_7988_MOESM4_ESM.xlsx-Supplementary_Figure_10-Unnamed_2
Caption: are available from Addgene with accession ID 120399 (pcDNA3.1(-)-ABE7.10). The source data for Figs. **1b**  Source Data
Genes (6): HBG1, FANCF, RNF2, HBB, EMX1, HBG2
